Paper: PMC3995251
Source: Rummagene, which extracts columns of genes from supplementary tables. Genes are given as human symbols even where the study used another organism, and not in the table's order.

Column: jmedgenet-2013-102045-s1.pdf-0-MAF
Caption: Web tables
Genes (5): CCT4, GSTT2, GSTZ1, SRSF6, TREH

Column: jmedgenet-2013-102045-s1.pdf-1-GSTT2
Caption: Web tables
Genes (5): CWH43, GSTA4, GSTT2, SLC12A8, ST7L

Column: jmedgenet-2013-102045-s1.pdf-2-ST7L
Caption: Web tables
Genes (8): ENTPD5, GSTM1, PRMT6, RIN2, SIRAL2, ST7L, TTC32, VPS72

Column: jmedgenet-2013-102045-s1.pdf-3-ASB9
Caption: Web tables
Genes (7): ASB9, HLA-DQB1, LRRK2, NCLN, PPP2CB, S100A10, SPIRE1

Column: jmedgenet-2013-102045-s1.pdf-4-S100A10
Caption: Web tables
Genes (5): AMFR, CYP2D6, PROZ, PTPRE, S100A10

Column: jmedgenet-2013-102045-s1.pdf-5-CYP2D6
Caption: Web tables
Genes (6): CYP2D6, GPR37, MAPDA, MLIP, SEC62, TTLL12

Column: jmedgenet-2013-102045-s1.pdf-10-KCNJ3
Caption: Web tables
Genes (6): CYP2D6, ENOSF1, KCNJ3, LRRC2, NTN1, TNC

Column: jmedgenet-2013-102045-s1.pdf-13-SLC22A10
Caption: Web tables
Genes (5): ELP5, FAM184A, SIGLEC12, SLC22A10, WDR44

Column: jmedgenet-2013-102045-s1.pdf-19-APOC2
Caption: Web tables
Genes (6): APOC2, COX7A2L, CZIB, GSTM4, ICA1, PYROXD2

Column: jmedgenet-2013-102045-s1.pdf-20-PYROXD2
Caption: Web tables
Genes (10): ACCS, CD180, GNRH1, GSTT1, H1-0, HLA-DPB1, HLA-G, PSPH, PYROXD2, TMED6

Column: jmedgenet-2013-102045-s1.pdf-22-ERAP2
Caption: Web tables
Genes (7): BCL2A1, DHRS2, ERAP2, MARCHF2, NEK10, RNF213, SYNJ2

Column: jmedgenet-2013-102045-s1.pdf-26-MRPL43
Caption: Web tables
Genes (6): GSTM2, LTA4H, LY6K, MRPL43, PPFIBP2, SMIM24

Column: jmedgenet-2013-102045-s1.pdf-27-NBR2
Caption: Web tables
Genes (11): CHUK, CYRIB, DHRS2, HERC2, HLA-DQA2, IRF5, MYO7A, NME7, SETD9, STAT6, YWHAB

Column: jmedgenet-2013-102045-s1.pdf-28-IRF5
Caption: Web tables
Genes (9): ADGRE2, AFP, ANXA10, GRAMD1A, IRF5, MMP11, RSPH3, RUBCNL, TRIM4

Column: jmedgenet-2013-102045-s1.pdf-30-RHCE
Caption: Web tables
Genes (10): ABCA5, BTNL8, CAPS, CENPQ, GPX7, MTCH2, RHCE, SPARC, SUMF1, TUBGCP3

Column: jmedgenet-2013-102045-s1.pdf-31-CAPS
Caption: Web tables
Genes (8): AGXT, GLMP, MASP2, PITPNC1, PRELID1, SERINC3, SLC44A3, TMEM147

Column: jmedgenet-2013-102045-s1.pdf-32-SLC44A3
Caption: Web tables
Genes (5): ACACB, CYP3A5, ESD, RPGRIP1, SLC44A3

Column: jmedgenet-2013-102045-s1.pdf-34-IPP
Caption: Web tables
Genes (7): GCOM1, KLHL27, LAPTM4B, MARCHF2, MSX2, SFXN2, SYTL4

Column: jmedgenet-2013-102045-s1.pdf-35-LAPTM4B
Caption: Web tables
Genes (5): ARSB, BCL7A, FADS1, HLA-DQA1, LAPTM4B

Column: jmedgenet-2013-102045-s1.pdf-37-FAM149B1
Caption: Web tables
Genes (5): ACER3, CLCNKA, DAP, FAM149B1, MUC4

Column: jmedgenet-2013-102045-s1.pdf-38-ACER3
Caption: Web tables
Genes (5): ACER3, CCND2, FTCDNL1, TANGO6, TMX4

Column: jmedgenet-2013-102045-s1.pdf-41-Unnamed_0
Caption: Web tables
Genes (8): CCL23, ERAP2, GSTT1, KLHDC10, PEX5L, SMYD4, TENM2, USP43

Column: jmedgenet-2013-102045-s1.pdf-43-ORMDL1
Caption: Web tables
Genes (8): CTSW, DNAH5, GATC, GLIPR1L2, GSTM4, ICA1, ORMDL1, RPS14

Column: jmedgenet-2013-102045-s1.pdf-44-GATC
Caption: Web tables
Genes (5): ALG1, EIF3H, GATC, LAPTM4B, SPTLC3
